Gene lists read by software from the paper's tables and supplementary files (Rummagene). Names were converted to human gene symbols, whatever the organism studied; row order is not kept.

Genes (12): CCNB1 CCND1 CCND2 CDK2 CDK4 MYF5 MYF6 MYH6 MYOD1 MYOG RPL7 TP53
Column: 12864_2024_Article_10260.nxml-Table_2-Gene

Paper: PMC10983626
